Paper: PMC6299935 (part 2 of 2)
Gene lists read by software from the paper's tables and supplementary files (Rummagene). Names were converted to human gene symbols, whatever the organism studied; row order is not kept.

Column: 12859_2018_2486_MOESM1_ESM.xlsx-S3_all_DEGs_Hoxa1KN-Symbol
Genes (1958): A4GALT, AADAC, ABCA1, ABCA7, ABCB1, ABCB10, ABCC4, ABCC5, ABCC9, ABCG1, ABCG2, ABHD13, ABHD14B, ABLIM1, ACAA2, ACACB, ACAD11, ACAD8, ACER2, ACKR4, ACO1, ACOT4, ACOX2, ACP5, ACSL4, ACSS1, ACTA2, ACTBL2, ACTG2, ACTL6A, ACVR1B, ACVR2B, ACVRL1, ADAM19, ADAMTS19, ADAMTS5, ADAMTS6, ADAMTS7, ADAMTS9, ADAMTSL1, ADAT3, ADCK2, ADCY7, ADGRA3, ADGRE2, ADGRG1, ADGRL3, ADGRL4, ADK, ADM2, ADORA1, ADORA2A, ADRA1B, ADRA1D, AEBP1, AFAP1L2, AFP, AGAP1, AGO2, AGT, AHCY, AHNAK2, AHR, AK4, AKAP5, AKAP6, AKIRIN1, AKNA, AKR1C1, AKR1C2, AKR1C3, ALCAM, ALDH18A1, ALDH1B1, ALDH1L2, ALDH5A1, ALDH8A1, ALDH9A1, ALKAL1, ALPK2, AMDHD1, AMIGO1, AMMECR1, AMN1, AMOT, AMPH, ANGPT1, ANGPT2, ANGPTL4, ANK2, ANKEF1, ANKRA2, ANKRD1, ANKRD10, ANKRD13A, ANKRD13D, ANKRD18B, ANKRD36C, ANLN, ANO1, ANP32B, ANXA1, ANXA10, ANXA3, AOC2, AOX1, APCDD1, APCDD1L, APOBEC3B, AQP1, AREG, ARHGAP11A, ARHGAP11B, ARHGAP18, ARHGAP19, ARHGAP27, ARHGAP28, ARHGAP29, ARHGAP33, ARHGAP6, ARHGDIB, ARHGEF26, ARID3A, ARL2BP, ARL4A, ARL4D, ARL5B, ARMC10, ARMCX1, ARRDC3, ARSJ, ARVCF, ASF1A, ASF1B, ASGR1, ASIC1, ASIC3, ASNS, ASPM, ASPNAT, ASS1, ATAD2, ATAD5, ATCAY, ATF3, ATL3, ATP10A, ATP13A3, ATP2A3, ATP2B4, ATP6V0D2, ATP6V1G1, ATP8A1, ATP8B1, ATP8B4, ATRNL1, AUNIP, AURKA, AURKB, AXL, B3GALT2, BAALC, BACE2, BAIAP3, BAMBI, BARD1, BBC3, BCAT1, BCL2, BCOR, BDH2, BDKRB2, BEND6, BIRC3, BIRC5, BLM, BLTP3A, BMAL2, BMF, BMP2, BMPER, BNC2, BORA, BPGM, BRCA1, BRCA2, BRIP1, BSCL2, BTBD18, BTBD6, BTG1, BTG2, BUB1, BUB1B, C11orf96, C12orf75, C18orf54, C1QL4, C1QTNF2, C1QTNF5, C1orf198, C1orf21, C1orf226, C1orf54, C3orf80, C4orf33, C5, C6orf132, C8orf88, C9orf40, CA12, CABLES1, CABLES2, CACFD1, CACNA1H, CACNA2D4, CACNG7, CACUL1, CALB2, CALCB, CALCRL, CALD1, CALHM5, CALM3, CAMK1G, CAND2, CAP2, CAPG, CAPNS1, CARD11, CASP1, CASP4, CASS4, CAVIN2, CBFA2T2, CBLB, CBLN2, CBR3, CBS, CCBE1, CCDC102B, CCDC110, CCDC146, CCDC15, CCDC150, CCDC34, CCDC61, CCDC68, CCDC80, CCDC81, CCDC85A, CCDC89, CCIN, CCL26, CCL4L2, CCN1, CCNA2, CCNB1, CCNB2, CCNF, CCNG2, CCR10, CD1D, CD274, CD37, CD69, CD82, CD83, CDA, CDC20, CDC25A, CDC25C, CDC42BPG, CDC42EP3, CDC45, CDC6, CDC7, CDC73, CDCA2, CDCA3, CDCA5, CDCA7, CDCA7L, CDCA8, CDH4, CDK1, CDK15, CDK16, CDKN1A, CDKN1C, CDKN2B, CDKN2C, CDKN3, CDS2, CDT1, CDV3, CEBPB, CENPA, CENPE, CENPF, CENPH, CENPK, CENPM, CENPN, CENPP, CENPU, CENPV, CENPW, CEP128, CEP55, CEP57L1, CEP85, CFAP44, CHAC1, CHAC2, CHAF1B, CHEK1, CHI3L1, CHMP1B, CHRNA7, CHST2, CHTF18, CHURC1-FNTB, CIAO2A, CILK1, CIP2A, CIT, CITED4, CKAP2, CKAP2L, CKAP5, CKS1B, CKS2, CLCA2, CLCF1, CLCN3, CLCN5, CLCN7, CLDN11, CLDN4, CLEC18A, CLEC2D, CLGN, CLINT1, CLN8, CLSPN, CMKLR2, CMSS1, CMTM3, CNIH3, CNKSR3, CNN1, CNN2, CNN3, CNNM2, CNOT8, CNRIP1, CNTN1, CNTN4, COA7, COG4, COG5, COL15A1, COL18A1, COL3A1, COL4A5, COL4A6, COL5A3, COL8A2, COLEC10, COLEC12, COLGALT2, COPG1, COPZ2, CORO1A, CORO1C, CORO2A, CORO6, CPA4, CPEB4, CREB5, CREBRF, CREG2, CRH, CRIM1, CRLF1, CRYAB, CSF3, CSGALNACT1, CSGALNACT2, CSNK1E, CSNK1G1, CSPG4, CSRP1, CTDSP1, CTIF, CTNNAL1, CTSS, CTSV, CTTNBP2NL, CUL9, CXADR, CXCL1, CXCL2, CXCL3, CXCL5, CXCL6, CXCL8, CYGB, CYP1A1, CYP1B1, CYP26B1, CYP27A1, CYP2S1, CYP2U1, CYTH2, CYTL1, DACH1, DACT1, DAO, DBF4, DBF4B, DBNL, DCAF15, DCAF4L1, DCBLD1, DCLK2, DCP1A, DCP2, DDAH1, DDIAS, DDR1, DDX10, DDX11, DDX39A, DEF6, DEK, DENND1B, DEPDC1, DEPDC1B, DEPP1, DGKG, DGKI, DHFR, DHRS3, DHRS7, DIAPH3, DIO2, DIXDC1, DKK2, DLGAP5, DLK1, DLL1, DLL4, DMRTA1, DNAI3, DNAJB9, DNM3, DOCK4, DOCK8, DOK5, DOK6, DONSON, DOP1B, DPF3, DPYSL2, DPYSL4, DRAXIN, DRC11L, DSP, DTL, DTX4, DTYMK, DUSP1, DUSP4, DUSP5, DUSP6, DUSP7, DYNC1I1, DYNLT4, DYRK1B, DYRK3, DZIP1L, E2F1, E2F2, E2F8, EBF1, EDNRA, EDNRB, EEPD1, EFHD2, EGF, EGR2, EGR3, EHD1, EHD4, EHF, EIF2AK3, EIF2D, EIF4EBP1, EIF5A2, ELFN1, ELMO1, ELOVL2, EME1, EMILIN2, EML4, EML5, ENAH, ENC1, ENDOD1, ENO1, ENPP1, ENTPD6, EOGT, EPAS1, EPB41, EPB41L3, EPG5, EPHA5, EPHA7, EPHB1, EPHX4, EPRS1, EPS15, EPSTI1, ERCC6L, EREG, ERFE, ERI1, ERLIN1, ERVMER34-1, ESCO2, ESM1, ESPL1, ESPNL, ETS2, ETV1, ETV5, EVA1A, EVI2A, EXO1, EXTL1, EXTL3, EYA4, EZH2, EZR, F2R, F2RL1, F2RL2, FABP4, FAM111B, FAM117B, FAM167A, FAM180A, FAM186B, FAM222A, FAM227A, FAM43A, FAM86B1, FAM89A, FANCA, FANCB, FANCD2, FANCE, FANCG, FANCI, FANK1, FAT2, FAXDC2, FBL, FBXL19, FBXL20, FBXO17, FBXO2, FBXO32, FBXO33, FBXO5, FCGR1A, FCMR, FEN1, FER1L6, FERMT2, FERRY3, FES, FEZ2, FGD4, FGF1, FGF2, FGF5, FGF7, FGL2, FH, FHL2, FHOD3, FICD, FIGNL1, FILIP1L, FIRRM, FLCN, FLNB, FLNC, FLRT3, FLT1, FMN1, FMN2, FMOD, FN3KRP, FOCAD, FOS, FOSB, FOSL2, FOXD4, FOXF1, FOXL2, FOXM1, FOXO4, FOXQ1, FPGT-TNNI3K, FRAT1, FRAT2, FRMD5, FRMD8, FRMPD3, FRRS1, FRY, FRZB, FSBP, FUCA1, FZD2, FZD3, FZD8, G0S2, GAB1, GABARAPL1, GABRA2, GABRA4, GABRA5, GAL, GALNT1, GALNT3, GALNT6, GALNT7, GAP43, GAREM1, GAS1, GAS2L3, GAS6, GATA3, GATA6, GBP1, GBP2, GCHFR, GCLC, GCNT1, GDF15, GDF5, GDI2, GDNF, GDPD1, GEM, GFRA1, GGA3, GGACT, GGH, GGT5, GHR, GINS1, GINS2, GINS3, GINS4, GIPC2, GIPC3, GJA1, GJC1, GK, GLA, GLI1, GLYAT, GMFB, GMFG, GMNN, GNAI1, GNAZ, GNG11, GNG2, GOLGA6L9, GOLGA8A, GOLGA8R, GPAM, GPAT3, GPC4, GPC6, GPCPD1, GPN1, GPR176, GPR39, GPRC5A, GPSM2, GRAMD1B, GRAMD2B, GREB1, GRIA4, GRIK4, GRIN2A, GRK5, GRM4, GRPR, GSTCD, GTF2H3, GTF2I, GTPBP8, GTSE1, GUCY1A2, GUCY1B1, GXYLT2, H2AC25, H2AC6, H2AX, H2BC11, H2BC21, H2BC5, H2BC9, HACD1, HACD2, HACD4, HACE1, HAP1, HAPLN1, HAS2, HASPIN, HAUS5, HAUS7, HAUS8, HBEGF, HDAC9, HDDC2, HDDC3, HECA, HEG1, HELLS, HEPH, HERC6, HES1, HES2, HES4, HES7, HEXA, HEY1, HEYL, HFM1, HHATL, HHEX, HIC1, HIF1AN, HIPK2, HIPK3, HIRIP3, HIVEP3, HJURP, HK2, HMCN1, HMGB2, HMMR, HNMT, HNRNPR, HOMEZ, HOXA1, HOXA2, HOXA4, HOXA5, HOXB3, HOXC8, HR, HRCT1, HRH1, HSD11B1, HSD11B1L, HSD17B2, HSD3B1, HSD3B2, HSPA12A, HSPA2, HSPB7, HSPB8, HTR7, HTRA1, HYLS1, ICA1, ICAM1, ICOSLG, ID1, ID4, IDI1, IFI30, IFI44L, IFITM1, IFITM10, IGF2, IGFBP3, IGFBP5, IGSF10, IKZF2, IL11, IL13RA2, IL15RA, IL17RE, IL18R1, IL1A, IL1B, IL1R1, IL1RAP, IL21R, IL24, IL32, IL34, IL36R, IL4R, IL6, INCENP, ING1, INHBA, INHBE, INPP5D, INPP5K, INSC, INSIG1, IPMK, IPO11, IQCK, IQGAP2, IQGAP3, IQUB, IRAG1, IRF1, IRGQ, ITGA11, ITGA2, ITGA6, ITGA8, ITGB1BP2, ITGBL1, ITK, IVD, JADE1, JAM3, JARID2, JAZF1, JDP2, JPH2, JPT1, JUNB, JUP, KALRN, KANSL1L, KAT2B, KBTBD8, KCNA3, KCND1, KCND2, KCNE4, KCNF1, KCNH2, KCNH5, KCNH6, KCNJ15, KCNJ6, KCNJ8, KCNK2, KCNN4, KCNQ5, KCNS2, KCNT2, KCTD10, KCTD12, KCTD13, KCTD16, KCTD4, KCTD8, KDM6B, KDM7A, KDR, KDSR, KIAA0513, KIF11, KIF14, KIF15, KIF17, KIF18A, KIF18B, KIF1A, KIF20A, KIF20B, KIF21B, KIF22, KIF23, KIF24, KIF2C, KIF4A, KIF5B, KIFC1, KIRREL3, KITLG, KLF9, KLHL13, KLHL24, KLHL28, KLHL4, KLHL5, KMT5A, KNL1, KNTC1, KPNA1, KPNA2, KRABD5, KRR1, KRT15, KRT19, KRT34, KRT7, KRT80, KRTAP1-5, KRTAP2-3, KRTAP2-4, KYNU, L1CAM, LACC1, LAMA2, LAMB1, LANCL1, LBH, LCTL, LDB3, LDHA, LDLRAD1, LEF1, LGALS9, LIF, LIMA1, LIMCH1, LIMS2, LIN7A, LIN9, LIPH, LLPH, LMCD1, LMNB1, LMNB2, LMNTD1, LMO2, LMO7, LMOD1, LNPK, LNX1, LOX, LOXL4, LPAR3, LPAR6, LPCAT3, LRATD1, LRFN1, LRFN5, LRP1B, LRP4, LRRC15, LRRC2, LRRC20, LRRC59, LRRC66, LRRC73, LRRC8C, LSMEM1, LTB4R, LURAP1, LYPD1, LYPD3, LYPD6, MAB21L2, MACIR, MAD2L1, MAFB, MAFF, MAFG, MAFK, MAGIX, MAL2, MALL, MAMDC2, MAMLD1, MAN2A1, MANBA, MANF, MAOA, MAP3K12, MAP3K14, MAP3K7CL, MAP3K8, MAP4K3, MAP7, MARCKS, MATCAP1, MB21D2, MBNL3, MBOAT1, MBTPS1, MCAM, MCC, MCHR1, MCM10, MCM2, MCM3, MCM5, MCM6, MCOLN1, MCTP1, MCTP2, MCUB, MED12L, MED16, MEDAG, MEF2A, MEIS2, MELK, MEN1, MEST, MET, METTL27, MEX3A, MFAP2, MFHAS1, MGARP, MGAT3, MGAT4A, MGLL, MIDN, MILR1, MKI67, MKRN2, MLLT11, MMD, MME, MMP1, MMP10, MMP11, MMP14, MMP15, MMP16, MMP28, MMP3, MND1, MNS1, MOCOS, MOSMO, MOV10, MOV10L1, MPHOSPH6, MPP1, MPP4, MPP7, MPV17L2, MREG, MRGPRF, MROH6, MROH8, MRPL9, MRPS27, MRPS6, MS4A6A, MS4A8, MSC, MSN, MST1, MT1F, MT1X, MTBP, MTHFD2, MTMR1, MTUS1, MXRA5, MYBL1, MYBL2, MYCT1, MYEOV, MYH10, MYH15, MYH9, MYL9, MYO18A, MYO1D, MYO1F, MYOCD, MYPN, MYRF, MZT1, N4BP2L1, NAALADL2, NAIP, NALF1, NAMPT, NANS, NAPA, NARF, NAV2, NCAM2, NCAPD2, NCAPD3, NCAPG, NCAPG2, NCAPH, NCEH1, NCKAP5, NCKAP5L, NDC1, NDC80, NDE1, NECAB3, NECTIN3, NEFL, NEIL3, NEK10, NEK2, NELFCD, NEO1, NET1, NETO1, NEU1, NEURL1B, NFASC, NFATC2, NFE2L3, NFIA, NFIB, NFIX, NFKBIZ, NGF, NHLRC4, NHSL3, NIBAN1, NIM1K, NIPAL4, NIPSNAP1, NKD1, NKX3-1, NLE1, NLRC3, NLRP10, NNAT, NNMT, NOD1, NOG, NOS1AP, NOSTRIN, NOTCH2, NOX4, NPAS2, NPAS3, NPC1, NPC2, NPIPB11, NPIPB6, NPPC, NPTX1, NR1I3, NR3C2, NR4A1, NR4A2, NR4A3, NR5A2, NRG1, NRIP1, NRK, NRROS, NRXN3, NSD2, NSUN2, NT5C1B, NT5DC3, NT5E, NTF3, NTN1, NTNG1, NTNG2, NUDT14, NUF2, NUSAP1, OAS3, OCEL1, ODAD2, OGFRL1, OIP5, OLFM2, OLR1, OR1J2, OR1J4, OR51E2, ORAI3, ORC1, OSBPL8, OSMR, OSR1, OSR2, OTUD6B, OTULINL, OVCH1, OXTR, PABIR2, PABPC4L, PACC1, PACSIN2, PACSIN3, PAG1, PAK1, PAK3, PALM2AKAP2, PALM3, PAMR1, PANK3, PANK4, PAPPA, PAPPA2, PAQR5, PARD6B, PARD6G, PARM1, PARP1, PARP16, PARP9, PARPBP, PARVB, PASK, PBK, PBX4, PBXIP1, PCDH19, PCDH7, PCDHA6, PCDHA7, PCDHB10, PCDHB11, PCDHB12, PCDHB14, PCDHB15, PCDHB16, PCDHB2, PCDHB3, PCDHB5, PCDHB7, PCDHB8, PCDHB9, PCDHGB1, PCDHGB2, PCK2, PCLAF, PCMTD1, PCOLCE2, PCYOX1L, PDCD1LG2, PDE1A, PDE3A, PDE4DIP, PDGFB, PDGFD, PDGFRB, PDK4, PDLIM5, PDSS1, PDZD2, PEAR1, PEDS1-UBE2V1, PELI1, PEX11A, PEX12, PFAS, PFKFB3, PGF, PGM2L1, PGM5, PHETA1, PHF19, PHGDH, PHLDA1, PHLDB2, PHLDB3, PIDD1, PIEZO2, PIF1, PIK3C2B, PIM1, PIMREG, PITPNC1, PITPNM1, PITRM1, PITX2, PKD1L1, PKDCC, PKIG, PKMYT1, PKN2, PKP2, PKP3, PKP4, PLA2G4A, PLAT, PLAU, PLCE1, PLCG2, PLEKHA2, PLEKHA5, PLEKHA6, PLEKHG1, PLEKHG4, PLEKHH2, PLK1, PLK2, PLK4, PLN, PLPP3, PLPPR3, PLPPR4, PLS3, PLSCR1, PLSCR4, PLXNB1, PMEL, PMEPA1, PNPLA1, PNRC2, POC1A, POGLUT3, POLA1, POLA2, POLB, POLD1, POLE2, POLQ, POP4, POSTN, POT1, POTEI, PPAN-P2RY11, PPFIA4, PPM1J, PPM1L, PPM1M, PPP1R3C, PPP2R3A, PRC1, PRDM1, PRDM6, PRDM8, PRELID2, PRELID3A, PRELID3B, PREPL, PRG4, PRICKLE1, PRIM1, PRIM2, PRKAR2B, PRKG1, PRKX, PRLR, PROS1, PROX1, PRPF40B, PRPS1, PRR11, PRR16, PRRC2B, PRRG1, PRRT1, PRRX2, PRSS22, PRSS35, PRUNE2, PRXL2A, PRXL2B, PSAT1, PSD3, PSG6, PSG7, PSIP1, PSKH1, PSMC3IP, PSPH, PSRC1, PTBP3, PTCH2, PTCHD4, PTGDR2, PTGER2, PTGFR, PTGFRN, PTGIS, PTGS1, PTGS2, PTHLH, PTK2, PTK2B, PTN, PTP4A1, PTPRB, PTPRE, PTPRH, PTPRK, PTPRQ, PTTG1, PTX3, PURG, PUS7L, PWWP3B, PXN, PXYLP1, PYCR1, PYGL, PYROXD2, QSOX2, RAB27B, RAB31, RAB38, RAB3D, RAB43, RAB6B, RABL3, RACGAP1, RAD18, RAD51, RAD51AP1, RAD54B, RAD54L, RAPGEF3, RAPGEF4, RAPH1, RASA2, RASAL1, RASGRF2, RASGRP3, RASL11B, RASSF4, RB1CC1, RBL1, RCAN2, RDH5, RECK, RECQL4, RELA, RELL1, RELN, RENBP, RESF1, RET, RFC3, RFC4, RFFL, RFTN2, RFWD3, RFX2, RGL1, RGL4, RGMB, RGPD1, RGS11, RGS16, RGS17, RGS18, RGS2, RGS5, RHBDD2, RHOT1, RHPN2, RICTOR, RILPL2, RIPK2, RIPOR3, RMI1, RMI2, RMND5A, RNASEH2A, RND3, RNF10, RNF112, RNF122, RNF144B, RNF152, RNF24, ROBO4, ROR1, RORA, RPGR, RPL39L, RPS6KB2, RRAGB, RRAGD, RRAS2, RRM2, RTL3, RTN3, RUMY2, RUMY3, RUMY4, RUNX2, RUNX3, S100A10, S1PR5, SACK1D, SACK1H, SALL1, SALL2, SAMD10, SAMD14, SAPCD2, SARDH, SAT1, SCG2, SCLT1, SCML2, SCN9A, SDC1, SDC2, SDC4, SEC16B, SECISBP2, SECTM1, SEH1L, SELENBP1, SELPLG, SEMA3A, SEMA3C, SEMA3F, SEMA4C, SEMA6C, SEMA6D, SEMA7A, SENP1, SERINC5, SERPINB7, SERPINE1, SERPINE2, SESN3, SESTD1, SFMBT1, SFXN2, SGMS2, SGO1, SGO2, SH2D4A, SH3D19, SH3RF1, SH3RF2, SH3TC2, SHC2, SHC3, SHCBP1, SHISA2, SHMT1, SHROOM2, SHROOM4, SIK1, SIPA1L2, SIX1, SKA1, SKA2, SKA3, SKP2, SLC10A3, SLC12A7, SLC12A8, SLC16A12, SLC16A14, SLC16A6, SLC17A7, SLC17A9, SLC19A2, SLC1A4, SLC20A2, SLC22A4, SLC25A12, SLC25A15, SLC25A29, SLC25A4, SLC26A11, SLC26A6, SLC27A6, SLC28A3, SLC2A13, SLC2A14, SLC2A3, SLC35B4, SLC35D2, SLC35E2B, SLC35F3, SLC37A1, SLC37A4, SLC38A5, SLC41A2, SLC44A4, SLC46A1, SLC4A11, SLC4A7, SLC4A8, SLC51B, SLC5A3, SLC60A1, SLC6A15, SLC6A16, SLC7A1, SLC7A11, SLC7A14, SLC7A5, SLC7A8, SLC9A3, SLC9A7, SLC9B2, SLCO4A1, SLFN11, SLFN12L, SLFN13, SLIT2, SLIT3, SLITRK6, SLX1B, SMAD7, SMAGP, SMC2, SMC4, SMOX, SMPD4, SNAI1, SNAP25, SNCB, SNX24, SNX9, SOCS1, SOX4, SPAG5, SPC24, SPC25, SPEG, SPINT1, SPNS1, SPOCD1, SPOCK3, SPP1, SPRY1, SPRY2, SPRY4, SRM, SRP72, SS18L1, SSR3, SSX2IP, ST6GAL2, ST6GALNAC5, STARD5, STARD8, STAT5A, STC1, STEAP1B, STIL, STK38L, STK40, STOM, STPG1, STX3, STXBP6, STYK1, SUB1, SULF1, SULF2, SUMF2, SUSD2, SUSD6, SUV39H1, SVIL, SWT1, SYBU, SYNC, SYNE2, SYNE3, SYNM, SYNPO, SYNPO2, SYT12, SYT14, SYTL2, SYTL5, TACC3, TACR1, TAFA3, TAGLN, TAGLN2, TAMALIN, TBC1D16, TBC1D28, TBC1D3C, TBC1D8, TBCEL, TBX2, TBXAS1, TCEA3, TCEAL8, TCF21, TCIM, TCP11L1, TEAD4, TEDC1, TEK, TENM1, TENT5B, TENT5C, TESK2, TESMIN, TEX2, TFAP2C, TFPI, TFPI2, TG, TGFB3, TGFBR3, TGIF1, TGIF2-RAB5IF, TGM2, THAP12, THOC3, THSD4, THSD7A, TICRR, TIFA, TIGD7, TIMELESS, TJP2, TK1, TLR3, TM6SF1, TMBIM1, TMCC2, TMEM106A, TMEM106C, TMEM117, TMEM119, TMEM132B, TMEM14A, TMEM156, TMEM158, TMEM164, TMEM165, TMEM181, TMEM204, TMEM255B, TMEM26, TMEM265, TMEM35A, TMEM51, TMEM64, TMEM71, TMEM86A, TMEM88, TMOD1, TMPO, TMPPE, TMSB4X, TMT1A, TMT1B, TMTC2, TNFAIP6, TNFRSF10A, TNFRSF10C, TNFRSF11B, TNFRSF21, TNFRSF25, TNFSF13B, TNFSF15, TNFSF18, TNFSF4, TNFSF9, TNIK, TNK1, TNS1, TOM1L1, TOMM6, TOP2A, TOR1B, TOX, TP53INP1, TP53INP2, TPBG, TPD52L1, TPM1, TPX2, TRAF1, TRAF4, TRAF5, TRAIP, TRAM2, TREH, TRIAP1, TRIB1, TRIB3, TRIM14, TRIM15, TRIM25, TRIM34, TRIM44, TRIM47, TRIM55, TRIM59, TRIM6, TRIOBP, TRIP13, TROAP, TRPA1, TRPC5, TRPV1, TSC22D4, TSEN15, TSHZ2, TSLIG3B, TSNARE1, TSPAN11, TSPAN12, TSPAN18, TSPAN19, TSPAN6, TSSK2, TTC7B, TTF2, TTK, TTLL11, TTYH2, TUB, TUBA1B, TUBA1C, TUBA4A, TUBB, TUBB2A, TUBB2B, TUBB4B, TUBB6, TUBG1, TYMS, TYRO3, TYRP1, UAP1, UBA5, UBE2C, UBE2D1, UBE2T, UBR7, UCP2, UGCG, UHRF1, UNC13A, UNC5B, UNC5C, USHBP1, USP1, USP13, USP18, USP28, USP37, USP44, USP46, UTP25, VANGL1, VARS1, VARS2, VASH2, VASN, VCAM1, VCAN, VCF1, VDR, VEPH1, VGF, VGLL3, VHL, VLDLR, VN1R1, VPS29, VPS54, VSIG10L, VSIR, VSTM2L, VWA5A, VWCE, WASHC3, WDHD1, WDR1, WDR35, WDR62, WDR76, WHRN, WLS, WNK1, WNK2, WNT16, WNT2, WNT7B, WSB2, WWC1, XBP1, XDH, XKRX, XPO1, XPO7, XRCC2, XYLT1, YPEL1, YWHAH, YWHAZ, ZBED3, ZBTB34, ZBTB4, ZC2HC1A, ZC3H12A, ZCCHC12, ZCCHC14, ZDHHC1, ZDHHC2, ZDHHC7, ZFHX4, ZFTA, ZGRF1, ZMAT4, ZNF10, ZNF124, ZNF195, ZNF219, ZNF260, ZNF267, ZNF33A, ZNF367, ZNF385D, ZNF423, ZNF454, ZNF503, ZNF563, ZNF575, ZNF610, ZNF614, ZNF669, ZNF677, ZNF695, ZNF697, ZNF708, ZNF710, ZNF737, ZNF74, ZNF792, ZNF836, ZNF844, ZSCAN2, ZSCAN31, ZSWIM4, ZSWIM5, ZWINT, ZYG11A, ZYX

Column: 12859_2018_Article_2486.nxml--Motif
Caption: sequences from ENSEMBL and scanned them with a large collection of TF binding motifs [**5**]  TF motifs enriched in gene promoters (300 bp) of up- or down-regulated genesGGCGGGAAMBD2TCFL5SP2E2F6SP6ZBTB1KLF7EGR4ZIC4GGGGGCGGGGCPATZ1ZIC5PLAG1SP8
Genes (13): E2F6, EGR4, KLF7, MBD2, PATZ1, PLAG1, SP2, SP6, SP8, TCFL5, ZBTB1, ZIC4, ZIC5
